Gene lists read by software from the paper's tables and supplementary files (Rummagene). Names were converted to human gene symbols, whatever the organism studied; row order is not kept.

Genes (101): GALNT2, ST3GAL2, CSGALNACT1, FUT1, NEU3, CHST11, ST6GAL1, MGAT3, B4GALT2, POFUT4, NEU1, POFUT3, B3GALT4, MGAT1, ST8SIA6, ST6GALNAC2, ST8SIA4, POMGNT1, NANP, ST6GALNAC6, HS2ST1, CASD1, GNE, B3GNT5, B3GNT2, C1GALT1, FUT4, POFUT2, GLB1, POMT1, GCNT1, MFNG, B4GALT7, ST3GAL5, MGAT4A, ST6GALNAC1, B3GALT6, LFNG, MGAT4B, ST3GAL4, B4GALT5, ST3GAL1, CHSY1, COLGALT1, SIAE, HS6ST2, GALNT7, CHST15, NGLY1, C1GALT1C1, ST3GAL6, B3GNT8, FUT7, FUT2, HS6ST1, QTGAL, GALNT6, ST6GALNAC4, EOGT, NANS, B3GALT5, POMT2, ST8SIA1, CHST14, GALT, POGLUT1, RFNG, ST6GALNAC3, CHST10, FUT3, SLC33A1, GALNT1, CHST12, FUT8, UGT3A2, CHST2, ST8SIA5, MGAT2, OGA, B4GALT1, POFUT1, ST3GAL3, B3GLCT, GALE, B3GAT3, CSGALNACT2, SLC35A1, B4GALNT4, B4GALT3, GALNT8, OGT, MGAT5, CMAS, POMGNT2, GALNT14, B3GNT7, B3GALNT2, B3GNT9, MGAT5B, B4GALT4, B4GALNT3
Column: thnov11p9519s6.xlsx-gene_list-B3GALNT1
Caption: Supplementary table 6  Click here for additional data file

Genes (6): RPA3, POLR2A, POLR2D, CDK9, RPL23A, PCNA
Column: thnov11p9519s6.xlsx-gene_list-CDK1
Caption: Supplementary table 6  Click here for additional data file

Genes (404): CDC42SE2, TES, DOK1, PRG2, OXCT1, FES, PECR, FANCI, TAP2, CHTF18, DDAH2, ENO2, NR3C1, BCAT1, PFDN1, NFATC2, TAMM41, FEN1, PSMB6, HBA1, TST, CDK1, SYNE1, FNTB, LGALS3BP, PUM3, INTS1, RFLNB, TTC4, APOL3, RB1, SMC5, ISCA2, INF2, MAP3K20, SBF1, SRCAP, UPP1, GALNT7, MED12, SIT1, SOD2, ISG20, PYGL, GHITM, TPPP3, NCAPH, PPM1F, TIPE2, HSPB1, GLIPR2, LCK, ENPP4, DNMT1, MCM7, CTSS, CSPG4, CD22, GIMAP1, SPART, NPM3, MCM5, NCBP3, RUNX1, PRKCH, LAT2, MDN1, ACY1, PABPC4, GTF3C2, NCAPD2, HLA-DOB, IGF2BP2, PRRC2A, NCAPG, DPP4, HLA-DQA1, CORO1A, PES1, MTERF4, POLR1G, CPNE2, ZAP70, PUM1, PSMB5, ETV6, BAZ1A, VAT1L, HLA-F, LPCAT2, NAAA, DPP7, KMO, IRF2BP2, LRRC41, CCM2, HMGB2, TIMM22, CORO1C, CAP2, UHRF1, TUBA4A, ICAM3, TARBP1, PXN, USP13, PTPRC, PIP4P1, PLEKHF1, CD3E, IDS, POLD1, PTPRJ, ALOX5, GIMAP8, SLFN5, CARMIL2, ANXA6, GIMAP4, TTC28, UBASH3B, PPP1R14B, RABL6, OTULINL, DNAJC7, HDHD3, SSH3, MTMR12, KDM2A, SMN1, CDC40, REXO2, DDX20, ABCB1, CHD1L, CKAP4, KDM1A, SIGIRR, ACOT7, MEIS1, ARMC6, GAS7, RAB29, RINT1, DHPS, SEPTIN1, SKAP1, MEPCE, CD48, TNS3, BTN3A3, OXSM, ACSL1, YBX3, OPTN, PIK3AP1, EVL, CD8A, TRAPPC11, PRCP, SFXN1, RAB27A, FRG1, TOP1, ITGA2B, DHRS1, SMARCC1, SNRPF, STOM, UQCRFS1, PPP2R1B, SATB1, HBD, CD5, SLC25A42, SPCS1, SMC2, CD6, SORL1, SDCBP, ASMTL, ASAH1, HAT1, SLC25A12, GZMM, RPE, MCM6, IL4I1, HBG1, BORCS6, TTI1, PPIL4, WDR4, HEATR3, TAP1, CR1, B4GALT1, FPGS, SQOR, MCM4, HMGB3, EPB41, MYOF, RNF2, DNAAF5, DENND2D, LSP1, KPNA2, CXXC1, HLA-DQB1, PRDX5, SGSH, CD14, MYBBP1A, DOK2, GAR1, EBF1, OCIAD2, SORD, ADI1, GPSM3, LY9, NIPSNAP1, FAF1, COTL1, POLD2, PCYOX1, DOK3, EHD3, PRKCA, BCR, SLC34A2, MCM3, TECPR1, MNDA, BYSL, METTL1, PCNA, ATF7, PGP, TDRKH, GLS, HBB, INPPL1, PDXK, RPL38, VTN, CHD3, CREBBP, DERL1, FMNL2, FYB1, EML4, MED13L, SPECC1, LACTB, QPRT, HIP1, RNASEH2A, SLC27A2, HARS2, SCRN1, ALDH7A1, PTPRE, PLXNB2, ARL6IP4, SLC1A5, ITGB3, DGLUCY, BIN2, TRIM72, CUX1, CD7, MMS22L, LGALS1, GIMAP5, TBCEL, XRCC1, PLA2G4A, SMC4, STMN1, CDK9, GZMK, MMUT, LIMD1, TYMP, MPP1, TPD52, NCF1, GNA15, HK1, GYG1, RASA3, ZHX2, GIMAP7, FLT3, TIMM8B, TBC1D10C, DENND4C, LIG3, MCM2, TMEM63A, TUBA1C, CDK13, NCAPD3, ANXA1, PM20D2, MMAA, NAXD, BIN1, UBASH3A, RGS10, WDR12, GNPDA1, CYRIA, SLC27A3, UHRF2, NIBAN1, PARN, EPX, TAF9B, AKR1C3, THEMIS, SH2D1A, PPM1A, STRN4, NSMCE1, IGF2BP3, POLR1A, FOXP1, PLCG1, HSPA2, INTS7, MARCKSL1, CD2, CES1, RIPOR2, CIAPIN1, ATOX1, ECI2, COPG2, SYNE2, TRAT1, PEX19, PRAF2, PBXIP1, THEM4, CDK6, TMSB4X, TUBB6, MS4A1, MGST3, NASP, CD4, ENDOD1, ZEB2, BORCS5, ALDOC, EPHX2, PRIM2, AHDC1, MSH6, CAPN2, MYO18A, AGK, C16orf54, CD247, DHCR7, PAN3, ACADS, CORO1B, FABP5, UBR7, GSN, PRDX1, KDSR, SERPINB9, BCL11A, MED16, PIP4K2A, ZNF326, NUDT1, ADA2, AMPD3, RCOR1, TOMM34, DYNLT1, HIP1R, NCALD, CTPS1, ITGAL, F13A1, PIK3CG, DUS3L, UBAP2, DYNLT3, TUBA8, MAP4K1, SRRM1, RPP30, IL16, DGKA, ITPR3, CEMIP2
Column: thnov11p9519s7.xlsx-Protein_Vs_RNA_fold_change-Gene
Caption: Supplementary table 7  Click here for additional data file

Genes (9): ACY1, VTN, PRG2, MMS22L, CEMIP2, ADA2, EPX, ITGA2B, ITGB3
Column: thnov11p9519s7.xlsx-GAG_related_proteins-Gene
Caption: Supplementary table 7  Click here for additional data file

Genes (179): NPM3, ARL6IP4, WDR4, CIAPIN1, TNS3, RNASEH2A, DDAH2, BCL11A, PUM1, LIG3, PTPRE, PES1, NCAPD2, NCAPH, PARN, IGF2BP3, PIK3AP1, SATB1, MED13L, LAT2, CDK1, RNF2, TUBB6, ACSL1, SRCAP, DOK1, NR3C1, LIMD1, FMNL2, ARMC6, QPRT, SLC27A2, HBA1, AKR1C3, PSMB5, YBX3, TPPP3, STRN4, ACOT7, TUBA1C, PLXNB2, GAR1, PPP2R1B, KDM1A, UBASH3B, UBAP2, SNRPF, NCAPG, COPG2, PABPC4, MED16, NUDT1, FEN1, NCF1, CDK9, DOK3, PPIL4, DDX20, TAF9B, PEX19, VAT1L, WDR12, HEATR3, USP13, PAN3, MYBBP1A, CDK6, UBR7, LGALS1, BAZ1A, CXXC1, PYGL, SLC27A3, NSMCE1, INF2, ALDH7A1, MYOF, FANCI, TTC4, CHTF18, CORO1C, DNAJC7, PCNA, TST, TTC28, TOMM34, RPE, DNAAF5, EBF1, ZHX2, PRRC2A, CDC40, MSH6, KPNA2, ZEB2, CUX1, HIP1, ETV6, BCAT1, BYSL, TRAPPC11, AHDC1, STMN1, PLA2G4A, HAT1, TARBP1, CYRIA, GNA15, FAF1, CTPS1, TUBA8, SMARCC1, HSPA2, LPCAT2, RCOR1, SLC1A5, FRG1, PRDX1, PPP1R14B, NASP, PFDN1, GALNT7, PM20D2, PPM1A, SMC4, MED12, MCM2, INTS7, CPNE2, RABL6, TOP1, ATF7, F13A1, RUNX1, INTS1, TIMM8B, POLR1G, TTI1, SMN1, PUM3, RB1, PPM1F, NCAPD3, SSH3, TIPE2, METTL1, FNTB, POLD2, RPL38, INPPL1, HMGB3, HBG1, DNMT1, HMGB2, BCR, PIK3CG, SORD, GAS7, MPP1, MARCKSL1, DHPS, CHD3, MCM3, DUS3L, UHRF1, ASMTL, SPECC1, FPGS, FES, GSN, SMC2, FABP5, MTMR12, ADI1, LRRC41, GTF3C2, TBCEL, SMC5, MYO18A
Column: thnov11p9519s7.xlsx-Protein_Up_-_Buffer_Zone-Gene
Caption: Supplementary table 7  Click here for additional data file

Genes (142): MMUT, NIPSNAP1, APOL3, CD48, DENND2D, HLA-F, ACADS, THEM4, AGK, GIMAP4, TECPR1, SERPINB9, SIGIRR, ANXA6, OXCT1, SPCS1, ANXA1, TMEM63A, PXN, SLC25A12, AMPD3, RASA3, DHCR7, GIMAP5, B4GALT1, ENO2, GYG1, PIP4K2A, TPD52, LSP1, EPB41, SORL1, CORO1A, PRKCA, PDXK, HLA-DQA1, LACTB, KDM2A, CD22, SIT1, SH2D1A, SLFN5, NAAA, TAMM41, CARMIL2, BTN3A3, ALOX5, CDC42SE2, RAB29, TUBA4A, SEPTIN1, MNDA, CD8A, CD14, CKAP4, ICAM3, C16orf54, GNPDA1, MAP4K1, SCRN1, CAPN2, DPP7, HK1, CD7, NIBAN1, GIMAP1, TYMP, SYNE1, TDRKH, RGS10, CD6, CD4, MS4A1, MGST3, ALDOC, REXO2, ITGAL, ECI2, GZMM, NCALD, SYNE2, DYNLT3, TAP1, HLA-DQB1, BIN1, TAP2, PTPRJ, CR1, GIMAP8, GHITM, PLEKHF1, OCIAD2, GZMK, IL16, EPHX2, IDS, ASAH1, NFATC2, OXSM, SDCBP, ISG20, SKAP1, EVL, PTPRC, CCM2, HARS2, PRDX5, PLCG1, DHRS1, ZAP70, MTERF4, SOD2, DOK2, GLS, EML4, EHD3, HIP1R, MMAA, LGALS3BP, PBXIP1, TBC1D10C, TMSB4X, RAB27A, SFXN1, BIN2, KMO, RINT1, HLA-DOB, PRCP, DENND4C, PRAF2, SGSH, TES, ITPR3, ENPP4, CTSS, LY9, COTL1, OPTN, GLIPR2, STOM, CD5
Column: thnov11p9519s7.xlsx-Protein_Down_-_Buffer_Zone-Gene
Caption: Supplementary table 7  Click here for additional data file

Genes (60): MCM5, ABCB1, PGP, FOXP1, DERL1, CD247, KDSR, UQCRFS1, XRCC1, ZNF326, CHD1L, CAP2, SRRM1, SLC34A2, CSPG4, SLC25A42, PSMB6, MEPCE, FLT3, HDHD3, RPP30, PECR, GIMAP7, PCYOX1, HSPB1, POLR1A, CD2, TRAT1, GPSM3, TRIM72, HBB, LCK, PRKCH, IGF2BP2, MCM7, UHRF2, DGKA, IRF2BP2, UPP1, CORO1B, DPP4, UBASH3A, MEIS1, THEMIS, CREBBP, HBD, SBF1, POLD1, CD3E, ATOX1, MDN1, PRIM2, ENDOD1, TIMM22, CDK13, MCM6, DYNLT1, MCM4, IL4I1, ISCA2
Column: thnov11p9519s7.xlsx-Different_Protein-RNA_relation-Gene
Caption: Supplementary table 7  Click here for additional data file

Genes (403): POLD2, CES1, BIN2, CD7, SRRM1, EPX, NUDT1, PUM3, RB1, PIK3CG, SH2D1A, SLFN5, ARL6IP4, MDN1, RABL6, HIP1, CHTF18, PIK3AP1, TPD52, INPPL1, MYOF, PPP2R1B, NSMCE1, PAN3, MMAA, CHD3, AKR1C3, PGP, REXO2, ACADS, MCM2, HSPA2, LGALS1, MCM6, F13A1, TRAT1, BAZ1A, CDC42SE2, ASAH1, MAP3K20, ATF7, PRG2, NCALD, RNF2, PDXK, ITGB3, PLXNB2, KMO, CARMIL2, UQCRFS1, NFATC2, BTN3A3, DNAAF5, AMPD3, NIPSNAP1, GSN, TMSB4X, PECR, DHCR7, PEX19, GIMAP4, ACSL1, TTI1, RUNX1, PRKCH, TARBP1, PM20D2, MTMR12, HSPB1, TRIM72, LSP1, NPM3, ALDH7A1, PLEKHF1, IDS, RAB27A, TMEM63A, THEM4, MEPCE, COPG2, PLA2G4A, HBB, SYNE1, RGS10, LIG3, TDRKH, TAP1, KPNA2, CDK6, NCAPD3, NCAPG, C16orf54, TUBB6, CTSS, CDK13, TUBA4A, DNMT1, LAT2, SLC25A12, HAT1, CD6, SOD2, GIMAP8, FABP5, SORL1, APOL3, GPSM3, SSH3, MCM7, SLC25A42, PUM1, RIPOR2, MMUT, CREBBP, MED13L, AHDC1, PYGL, SPECC1, SATB1, DGKA, NCBP3, CAPN2, PRCP, PSMB5, IGF2BP3, PPIL4, LPCAT2, SEPTIN1, TST, PTPRJ, ASMTL, MYBBP1A, TPPP3, UBR7, MS4A1, ALOX5, ZNF326, SMC5, SIGIRR, MCM4, BCAT1, MGST3, GHITM, DYNLT1, CORO1A, TECPR1, DNAJC7, RPL38, PPP1R14B, WDR4, ADA2, SLC27A2, HARS2, STMN1, ITPR3, SMN1, GZMM, B4GALT1, NAAA, MAP4K1, PSMB6, SMC2, HBA1, EPB41, MPP1, TIPE2, SNRPF, SRCAP, PRDX1, TES, ABCB1, PXN, IRF2BP2, VTN, ENDOD1, SCRN1, FEN1, XRCC1, SDCBP, GALNT7, TUBA1C, DDX20, LY9, HMGB3, HBG1, TBC1D10C, ECI2, FRG1, CIAPIN1, RCOR1, MNDA, DOK3, RPE, SMARCC1, PABPC4, ISCA2, ENPP4, PRKCA, YBX3, CDC40, POLR1G, USP13, HLA-F, GIMAP5, CAP2, HEATR3, DYNLT3, PIP4P1, HDHD3, SORD, HMGB2, SPART, NCF1, GAS7, SQOR, ZHX2, PPM1F, TAF9B, GNA15, SPCS1, METTL1, GYG1, DPP4, PBXIP1, NAXD, FOXP1, TYMP, HLA-DQA1, CORO1B, OXCT1, LGALS3BP, CHD1L, MEIS1, STRN4, TOP1, SGSH, TOMM34, FMNL2, DOK2, ITGAL, SLC27A3, TUBA8, UBASH3B, MED12, CXXC1, GNPDA1, ANXA6, UHRF2, TIMM8B, CDK9, TBCEL, GLS, TNS3, PCYOX1, BCL11A, CD48, NIBAN1, FPGS, WDR12, RNASEH2A, DGLUCY, OPTN, MMS22L, POLD1, SKAP1, CKAP4, MARCKSL1, SIT1, CORO1C, RAB29, PRDX5, HLA-DQB1, TAP2, BYSL, SMC4, HK1, ICAM3, HBD, LCK, CD8A, MCM5, CYRIA, PRAF2, CD14, CUX1, EBF1, EML4, GTF3C2, BIN1, GLIPR2, CTPS1, MCM3, INTS7, EHD3, STOM, CEMIP2, LRRC41, NCAPH, CD5, MSH6, FAF1, CSPG4, ENO2, DPP7, LACTB, SFXN1, MTERF4, SLC1A5, LIMD1, ANXA1, THEMIS, FES, KDM2A, PPM1A, TIMM22, TAMM41, CD22, FANCI, PES1, MED16, RPP30, OTULINL, NCAPD2, DHRS1, CR1, DERL1, TTC4, PRIM2, PIP4K2A, INF2, SYNE2, FYB1, PLCG1, SLC34A2, RFLNB, DHPS, HLA-DOB, UHRF1, PFDN1, GIMAP7, ACOT7, CDK1, EPHX2, POLR1A, ZAP70, ADI1, CCM2, MYO18A, UBASH3A, NR3C1, SERPINB9, RINT1, GIMAP1, SBF1, ETV6, ISG20, PARN, VAT1L, IGF2BP2, BORCS6, ARMC6, IL4I1, FLT3, BCR, HIP1R, NASP, DENND4C, OXSM, BORCS5, EVL, OCIAD2, DENND2D, KDM1A, AGK, IL16, TRAPPC11, UPP1, GZMK, CD2, PCNA, KDSR, TTC28, DOK1, CPNE2, QPRT, ATOX1, ZEB2, ITGA2B, PTPRE, ACY1, ALDOC, COTL1, RASA3, GAR1, DDAH2, PRRC2A, FNTB, DUS3L, CD3E, UBAP2, CD4, INTS1, CD247
Column: thnov11p9519s3.xlsx-409_Significant_Proteins-name
Caption: Supplementary table 3  Click here for additional data file

Genes (399): CD22, HIP1R, ITGA2B, MYBBP1A, PXN, CAP2, PGP, THEM4, TBC1D10C, TRAPPC11, HLA-DQA1, DERL1, KDM1A, THEMIS, DENND2D, TRAT1, USP13, TIMM8B, C16orf54, TST, PES1, SSH3, PARN, VAT1L, SNRPF, RNASEH2A, CORO1A, CUX1, HEATR3, ISG20, UBAP2, DYNLT1, EHD3, BCR, BCAT1, SBF1, IRF2BP2, ITGAL, HBD, BAZ1A, CARMIL2, SOD2, SIT1, COTL1, NCAPH, MNDA, TNS3, CR1, INTS7, HDHD3, PLXNB2, ABCB1, OCIAD2, MYO18A, ZEB2, SLC25A12, DOK1, SPCS1, MED12, B4GALT1, KDM2A, OTULINL, DNMT1, EPHX2, DNAAF5, KDSR, FLT3, FABP5, HSPB1, PIK3AP1, ALDOC, TPPP3, MTMR12, UHRF1, UPP1, HARS2, NAAA, POLD2, NIPSNAP1, GIMAP5, POLR1G, NPM3, ENDOD1, HLA-DQB1, CDK9, CD4, DOK3, RAB29, SMC5, TIPE2, FANCI, HK1, CDK1, TPD52, CTSS, ACSL1, ALOX5, ANXA1, AKR1C3, DGKA, CD48, MEPCE, PIP4P1, STOM, LRRC41, AHDC1, GIMAP1, CTPS1, MCM5, TECPR1, POLD1, SFXN1, REXO2, SKAP1, PCNA, OPTN, PECR, MPP1, PRRC2A, SH2D1A, MMUT, RCOR1, PBXIP1, PRDX5, UBASH3A, ACY1, PIP4K2A, SYNE1, SORL1, NCBP3, ATOX1, SPART, PEX19, ATF7, LAT2, MSH6, QPRT, STRN4, SLC1A5, NAXD, IGF2BP2, GLS, PABPC4, WDR12, ALDH7A1, DHPS, LSP1, NIBAN1, SLC27A3, CCM2, GNA15, ANXA6, TUBA1C, PDXK, DOK2, CORO1C, SIGIRR, RNF2, TAF9B, PRG2, PTPRE, OXSM, TIMM22, SRRM1, PSMB6, FRG1, SMN1, EML4, UHRF2, PUM3, BTN3A3, FEN1, CHD1L, FES, PLEKHF1, PRDX1, DDAH2, F13A1, SLC27A2, TBCEL, SLC34A2, ASAH1, RUNX1, DGLUCY, TTI1, LGALS3BP, IDS, LCK, TAP2, PPP1R14B, TARBP1, GALNT7, GTF3C2, CD5, RASA3, GPSM3, LGALS1, HLA-DOB, CD3E, PPM1F, CXXC1, PPIL4, WDR4, GIMAP8, PIK3CG, NCALD, ITGB3, LACTB, CREBBP, MMAA, BYSL, ZAP70, TAMM41, CD2, MARCKSL1, DHRS1, SPECC1, GZMM, DENND4C, ENPP4, CYRIA, PRCP, TAP1, MDN1, ECI2, GLIPR2, CDC40, PTPRJ, RB1, RPP30, APOL3, TES, METTL1, ISCA2, PUM1, BCL11A, FOXP1, NR3C1, PRAF2, FAF1, PLCG1, TMEM63A, TTC28, VTN, CAPN2, TUBB6, DYNLT3, PYGL, SRCAP, PRKCA, DPP4, DHCR7, BIN2, CD7, PLA2G4A, MGST3, BIN1, SMC2, INPPL1, CD6, DUS3L, LIG3, CDK6, ARMC6, LY9, GZMK, HSPA2, ARL6IP4, RPL38, RFLNB, MS4A1, HBB, RPE, RAB27A, MCM7, ZHX2, STMN1, YBX3, MTERF4, GSN, CHTF18, ACADS, KPNA2, SCRN1, RGS10, TMSB4X, GAR1, NCAPD3, BORCS5, DDX20, MCM2, IGF2BP3, GNPDA1, PRKCH, NCAPG, CORO1B, KMO, IL16, OXCT1, INF2, SEPTIN1, ENO2, SDCBP, HLA-F, NFATC2, ITPR3, LIMD1, TOMM34, EPX, PSMB5, SORD, ICAM3, SGSH, TYMP, GHITM, CDK13, CES1, SMC4, SQOR, DNAJC7, UQCRFS1, SMARCC1, CD247, ETV6, CDC42SE2, CIAPIN1, AGK, CEMIP2, PM20D2, PFDN1, CD14, LPCAT2, TRIM72, FNTB, COPG2, CSPG4, GAS7, UBASH3B, ADI1, ADA2, PPM1A, GIMAP4, NASP, HMGB3, TTC4, ACOT7, SATB1, MAP4K1, POLR1A, RINT1, SERPINB9, ZNF326, RIPOR2, CD8A, MAP3K20, ASMTL, BORCS6, GIMAP7, MCM3, INTS1, AMPD3, CHD3, RABL6, HAT1, FYB1, PAN3, PPP2R1B, MED16, TOP1, MCM4, GYG1, MED13L, TUBA4A, EPB41, CPNE2, DPP7, MYOF, HIP1, NCAPD2, FPGS, CKAP4, SLFN5, PRIM2, NSMCE1, MMS22L, NUDT1, SYNE2, PCYOX1, HBA1, EVL, UBR7, IL4I1, FMNL2, TUBA8, SLC25A42, XRCC1, HMGB2, TDRKH, MCM6
Column: thnov11p9519s3.xlsx-409_Significant_Proteins-Gene_names
Caption: Supplementary table 3  Click here for additional data file

Genes (38): ITGB3, PTPRJ, EPB41, PRG2, PRCP, NASP, SRCAP, SLC1A5, CD8A, RAB29, LY9, CD3E, CKAP4, ICAM3, SORL1, STOM, LGALS3BP, UBAP2, TRAT1, C16orf54, HIP1R, GSN, ITGA2B, ANXA1, B4GALT1, CD5, VTN, CD14, GALNT7, INF2, GYG1, CSPG4, PPM1F, XRCC1, CD6, CORO1A, ENDOD1, HBB
Column: thnov11p9519s3.xlsx-40_Sign_O-gp-name; thnov11p9519s3.xlsx-40_Sign_O-gp-Gene_names
Caption: Supplementary table 3  Click here for additional data file

Genes (222): PLXNB2, MAP3K20, NSMCE1, ATOX1, MCM3, LIMD1, SMC5, TRAPPC11, TUBB6, PARN, PGP, WDR12, PEX19, CPNE2, RB1, CHTF18, PSMB6, CHD3, MTMR12, DYNLT1, BCL11A, TOP1, ADI1, PRRC2A, DNAAF5, TST, MYBBP1A, MDN1, TUBA1C, AKR1C3, SMARCC1, FLT3, RCOR1, PM20D2, CIAPIN1, ETV6, NASP, PRG2, HIP1, SLC27A3, BCR, UBAP2, GTF3C2, RPE, TPPP3, TIPE2, FRG1, F13A1, NPM3, MCM6, BCAT1, UBR7, UHRF1, MPP1, AHDC1, NCAPG, ACSL1, PYGL, CAP2, PPIL4, HSPB1, LGALS1, STRN4, ARMC6, MMS22L, STMN1, RUNX1, PUM3, MCM5, INF2, CXXC1, DOK1, ASMTL, INTS1, CORO1B, PCNA, PPP2R1B, CYRIA, TTC4, HBD, XRCC1, SPART, SSH3, TOMM34, CDK13, DUS3L, TUBA8, NCAPD3, POLR1G, DHPS, TBCEL, MEIS1, MARCKSL1, HAT1, MCM7, HBA1, DOK3, SNRPF, MED13L, SLC27A2, YBX3, SRRM1, FABP5, ZEB2, INTS7, GNA15, IRF2BP2, MCM2, SATB1, PFDN1, SORD, ARL6IP4, PES1, CDK9, FAF1, TRIM72, GAS7, FMNL2, ACOT7, HEATR3, SLC1A5, WDR4, CDK6, BYSL, GSN, SMN1, FANCI, HBB, KDM1A, VAT1L, FEN1, UBASH3B, PTPRE, FPGS, ACY1, FOXP1, PUM1, LIG3, CDC40, TAF9B, TTC28, RPL38, PPP1R14B, PIK3CG, NCAPD2, INPPL1, CORO1C, NCF1, HMGB2, TIMM8B, TTI1, PPM1F, BAZ1A, ALDH7A1, CDK1, POLD2, CTPS1, RABL6, HSPA2, MCM4, HBG1, LRRC41, TNS3, PRDX1, SMC4, EBF1, DNAJC7, PABPC4, QPRT, USP13, RPP30, CSPG4, POLR1A, TARBP1, CREBBP, KPNA2, CHD1L, IGF2BP3, SLC34A2, MSH6, SPECC1, GAR1, LAT2, PSMB5, RNF2, SMC2, EPX, FES, RNASEH2A, MYOF, PLA2G4A, NR3C1, POLD1, IGF2BP2, SRCAP, CUX1, HMGB3, COPG2, MYO18A, DNMT1, NUDT1, PRIM2, VTN, PAN3, DDAH2, GALNT7, ATF7, NCAPH, FNTB, ZHX2, RFLNB, ZNF326, DDX20, PPM1A, LPCAT2, PIK3AP1, NCBP3, MEPCE, METTL1, MED12, MED16, UHRF2
Column: thnov11p9519s3.xlsx-Proteins_High_MLL-Gene
Caption: Supplementary table 3  Click here for additional data file

Genes (181): EPB41, UBASH3A, TAP1, TMEM63A, MNDA, ANXA6, TDRKH, SLC25A42, DERL1, CD6, MMAA, NIBAN1, OXCT1, NIPSNAP1, OPTN, B4GALT1, NCALD, GYG1, SIGIRR, GNPDA1, SOD2, TYMP, ITGAL, GIMAP5, TIMM22, HDHD3, SLC25A12, ITGB3, STOM, MMUT, HLA-DQA1, NAAA, PCYOX1, OXSM, PRKCA, PTPRC, PRDX5, CAPN2, ISG20, RINT1, PRCP, PTPRJ, PBXIP1, ACADS, SYNE2, MS4A1, GHITM, CD247, BORCS5, SORL1, CES1, SKAP1, EVL, ALDOC, TMSB4X, ENDOD1, GLS, CEMIP2, PIP4K2A, HARS2, KMO, LACTB, SPCS1, GIMAP8, TAMM41, MTERF4, SDCBP, KDSR, SYNE1, DENND2D, CD22, PXN, DENND4C, CD7, ANXA1, ADA2, LGALS3BP, SQOR, MGST3, GIMAP4, CORO1A, NAXD, AMPD3, CD2, RAB29, HLA-DQB1, GIMAP1, CDC42SE2, LY9, TECPR1, OTULINL, HK1, PECR, SBF1, ABCB1, GLIPR2, THEM4, BTN3A3, UPP1, SIT1, CD3E, ENPP4, DGLUCY, CD5, EPHX2, PIP4P1, AGK, SFXN1, DOK2, ISCA2, SERPINB9, MAP4K1, PRKCH, TAP2, CCM2, LSP1, EHD3, RIPOR2, CD8A, GZMK, ICAM3, TPD52, DPP4, CARMIL2, CKAP4, NFATC2, BIN2, PLCG1, BIN1, THEMIS, SCRN1, PLEKHF1, DHCR7, EML4, IDS, REXO2, TES, ENO2, CD4, UQCRFS1, LCK, RGS10, ITGA2B, APOL3, CTSS, IL4I1, IL16, OCIAD2, BORCS6, HLA-DOB, COTL1, GIMAP7, DHRS1, ALOX5, CD48, DPP7, HIP1R, CD14, GPSM3, SH2D1A, GZMM, C16orf54, RAB27A, HLA-F, TRAT1, FYB1, KDM2A, SGSH, ITPR3, ECI2, ASAH1, TUBA4A, CR1, PDXK, PRAF2, SLFN5, DYNLT3, DGKA, SEPTIN1, TBC1D10C, RASA3
Column: thnov11p9519s3.xlsx-Proteins_Down_MLL-Gene
Caption: Supplementary table 3  Click here for additional data file

Genes (715): TNFRSF21, EMC10, CD81, SPON2, LAMA5, WDR77, COL5A1, SLC1A5, FGFR1, CRELD2, DCBLD2, LRP1, NRP1, CD300A, SUN2, MNT, ACP2, GGT1, NELFA, TMED7, TMEM59, GALNT6, EMILIN2, TFRC, XYLT1, FZD2, ITGB2, SPN, UBAP2, IGFBP3, MFNG, YIPF3, ELOB, OS9, FAM3C, THSD1, TM9SF2, MUC1, MEGF6, GALNT1, NEK9, RPLP2, SERPING1, CD34, PHF21A, TMED4, P3H1, CARS1, PAPLN, ALCAM, FBLN7, PRCP, HAUS5, ITGA5, HBB, XXYLT1, LMAN2, APP, ENDOD1, LRRC8A, GP6, ENTPD4, CELSR2, CLPTM1, THSD7A, JCHAIN, B4GALT1, FNDC10, GAK, PCDH9, SELP, SREBF1, SLC2A1, NUP210, ARPP19, DPEP2, ANXA1, M6PR, GGCX, GSN, PTPRB, B3GALT6, SUCO, NFATC2IP, SELPLG, FAM20A, ANTXR2, EIF4H, TCTN3, SLC39A6, A1BG, VSIG4, ITM2A, ECM1, NDST2, PCBP2, PEX14, BACE2, LRRC8D, ARID4A, TM9SF4, A2M, ATRAID, SEMA4D, LASP1, SERINC3, SORL1, RAD23B, SEMA7A, PSAP, MEGF9, STIM1, VAT1, LGALS3BP, JAM3, SRPK1, TMEM165, TNFRSF10C, CSTF1, FCER2, HSPA13, LAMP3, LRFN1, TOMM70, HBEGF, IL2RG, ERAP2, ARL1, CD74, MFSD12, HS6ST1, UXS1, EMB, MAP2K2, VLDLR, NUP155, NPC2, MGAM, QPCTL, EFNA3, PRNP, FGL2, LILRB3, GALNT7, POMGNT1, SPINT2, LAIR1, NPDC1, EIF4EBP2, SHISA5, PTPN11, NECTIN1, HSP90B1, DDOST, PPM1G, CD68, MGA, CD8A, GABPA, CD93, PIK3IP1, SPINT1, TMEM106B, SEMA4B, SLC22A23, EIF4G1, GAL3ST4, S1PR1, TEX264, SP3, IGSF10, CRTAC1, PDIA5, ARF6, VTA1, FAM174C, ADAMTS7, SLC39A10, CD3E, SPPL2A, DAG1, MAN1A2, ADAM10, RRBP1, DPEP1, COL6A2, NUP153, EEF1A1, NUP98, SCARB1, MAN2A2, SDF4, ZC3H6, THBS1, TPST2, INF2, FAM20C, LMAN1, TPR, GAPDH, APC, LRRC8B, MIA3, NOTCH1, GOLM2, RABGAP1L, B2M, RBBP6, HEG1, ITM2B, F8, SP1, GAS1, DGCR2, EFNB1, RAB29, ADGRA2, IGFBP2, MANEAL, GLG1, IL11RA, COL5A2, UBAP2L, PI16, PTPRS, PLD3, NOTCH4, ZYX, FAS, ERAP1, RWDD2B, APOL1, COL9A3, CD6, SPP1, TGFBR1, ATXN2L, LTBP2, MAN2B1, PXDN, PDGFD, NOTCH2, FXYD5, SPPL3, HYOU1, AOC3, ESYT1, CGREF1, SPON1, HLA-E, TNFRSF8, C11orf24, PLXNB1, MAPKAPK2, BPNT2, CSPG4, LAMP2, LDLR, ORAI3, SPOCK2, SLC52A2, SERBP1, SDC2, CORO1A, CRTAM, BAG6, CRKL, B3GNT8, GDI1, FBLN5, CD99L2, MAPK1IP1L, VWCE, SEMA4A, CHST14, FKBP11, PODXL2, FUT8, LY6E, ST6GALNAC2, FKRP, HSPBP1, ZDHHC16, FZD6, MAN1C1, F5, INSR, SLITRK4, PAG1, SLAMF6, RALY, KIAA2013, ITGA4, ILF3, IL15RA, MYDGF, SCAP, SPTBN1, EFCAB14, ST3GAL3, CD27, AKT2, TECR, TPT1, TXNDC5, ST8SIA4, IGF2R, CLSTN3, SDC1, KIR3DL2, BSG, SDC4, MYO1E, GNPTAB, ANGPTL2, IGSF8, CRISPLD2, NLGN2, CALU, NPW, TSC22D2, GGA3, ADAMTSL5, GOLIM4, ERGIC2, PECAM1, FBLN1, LSR, HLA-B, C3AR1, ASPH, TRAT1, MFSD6, TAF1, B4GALT3, FOXRED2, RAD23A, TMEM161A, SLC39A1, MCFD2, COL27A1, TGOLN2, DNAJC10, ITPR2, C1GALT1, ENTREP3, FKBP4, EPB41, TMEM238, GALNT2, B4GALT6, ST3GAL2, RGMB, MAP4, CD300LF, B4GALT4, PIGT, MLEC, TMEM176A, CHST11, ANGPT1, TNFRSF4, JTB, LAMC1, TCF3, MMP14, CD44, MCAM, CLSTN1, MGAT5, LY9, CD320, CARM1, NXPE3, SERPINF1, SLC31A1, CHPF2, CHST10, MMP25, PRRC2C, CLCC1, PUF60, MMP19, LAT, CTSW, UNC5C, NASP, IGF1R, ADAMTSL2, CLEC11A, ARSA, CUTA, CD164, PTGFRN, THBD, PPIP5K2, PGAP6, MEGF8, CD3D, SEMA3F, CCNJL, GDF11, PLXDC1, GALNT14, TGFBR3, MIF, NOS3, MGAT2, NUCB1, CHST2, GPC2, CAMP, LRRC8C, EBAG9, C6orf120, GOLM1, MINPP1, ELK4, WBP2, LILRB4, ERGIC1, NSG1, ADGRL1, LYSMD3, IGLL1, EIF2AK3, TMED2, CABIN1, MLLT10, EVI2A, COL5A3, DKK1, SPAST, S1PR4, LTBP3, PRRT3, FRRS1, CRIM1, GUSB, AEBP1, CSGALNACT1, TNFRSF13C, KIF20B, MMRN2, ARSG, VASN, MANSC1, MERTK, RCN1, C1RL, TMIGD2, PLVAP, CD55, HRC, ERP44, CD24, GLB1, ARF4, GPR108, IGSF9B, COL18A1, VCAN, CD151, MUC20, PIEZO1, SUN1, CTSD, RBM12, NUP62, JUP, STIP1, B4GALT5, ERBB2, LRFN3, ICAM3, SELL, GREM1, SLCO4C1, VIM, BAMBI, HEXB, LRP8, GANAB, OPN3, FBLN2, WNT10A, CDCA3, SIL1, ANGPTL6, PCDH12, PLXNA1, IL27RA, IGFBP4, PLXDC2, NEO1, THSD4, TMUB1, BTN2A1, CD248, MAN2A1, MXRA8, MANEA, CD33, CXCR4, SERPINF2, PAM, CD84, GLT8D1, TPST1, SLC5A6, AP2A1, SRPRB, STIM2, CCDC112, FGFR2, TOR3A, QSOX1, ENTPD6, PHLPP1, FAM174A, PTK7, ENTPD7, CHST12, LILRB2, POFUT3, EWSR1, EPN2, B3GAT3, NAF1, PARP1, SUSD6, FCGBP, CD59, SLC39A9, HSPG2, MPIG6B, GINM1, APLP2, VEGFB, EIF3G, NPPA, TMEM131, CSF1, TMEM123, MBTPS1, TXNDC11, EMSY, CD163, CSGALNACT2, PTX3, CXCL16, SLC29A1, CADM1, AGRN, QSER1, NIPAL3, TMEM44, TPP1, LTBP4, TOR1B, SERPINE1, RYK, ZNF879, SDC3, MYADM, NOG, ENO1, RECK, TREML2, IL18BP, EXTL3, KIAA0319L, P4HTM, APOE, WNK1, RFNG, GP1BA, FCMR, SERPINB2, IGFBP7, HS2ST1, GALNT10, MRC2, CRELD1, PXYLP1, GYPA, THBS4, C1orf54, EVI2B, CCDC126, B4GAT1, SLC3A2, NUP214, ICAM1, TMED10, RTN4, ST3GAL1, LRRC37A2, EDC4, CD14, C16orf54, NRCAM, BMPR2, PTPRC, CELSR1, PRSS57, NUCB2, CCR7, GMEB1, THUMPD1, QSOX2, SLC40A1, HSPA5, ZNF281, STT3A, GPNMB, CNNM2, GM2A, IL6R, TNFRSF1B, MAN1B1, GASK1B, GYPB, TMEM248, APMAP, TP53BP1, STOM, EMILIN1, SERPINE2, SSR2, ERGIC3, MGAT3, CLEC14A, CUBN, COL6A1, SMO, CLEC7A, CD300E, MGAT1, NID1, WIPI2, MED15, LY75, LDHB, TXNDC15, GNPTG, HIP1R, AIFM1, ITGB1, LOXL1, PTPRJ, GYPC, HYAL2, SLC38A10, LAMP1, MZB1, NRXN2, TNFRSF10A, ADIRF, HAVCR1, CD46, OSM, SLC19A1, FGFBP3, PRKCSH, TOMM40, ATP6AP1, HAVCR2, ADAMTSL4, CCR4, ENG, CD99, LGALS8, CD47, RTN4R, OLFML2B, SERPINA1, HCFC1, EXT1, EPN1, RPN1, CPXM1, MBNL1, GYG1, CREB3L4, SEL1L, EPHB6, HNRNPK, CD38, GALNT11, ADAM15, SMOC1, TNFSF12, DLK2, AMFR, GLCE, PLAC9, CDC50A, SLC9D1, SH3GLB2, SMAGP, ANPEP, CANX, NBL1, ST6GALNAC1, CANT1, TMED3, PTPRA, PCOLCE, SLC9A1, XYLT2, CLN3, CPD, SCARF1, CD5
Column: thnov11p9519s2.xlsx-DE_RNAseq_O-GP-Gene_Symbol
Caption: Supplementary table 2  Click here for additional data file

Paper: PMC8490503
